Source: Rummagene, which extracts columns of genes from supplementary tables. Genes are given as human symbols even where the study used another organism, and not in the table's order.

Genes (313): DBN1, SPTAN1, HNRNPK, PSMC5, DYNC1H1, EPHB3, MAP2K5, HSPB1, GAPDH, MARCKSL1, CYB5R3, TYK2, AHNAK, PKM, PSMA6, FLNC, RPL29, FGF2, ACTN1, ATP2A2, DDOST, RPS2, PSMD1, EIF3L, PRPF19, XPO1, BAG2, ECI2, RPS5, BCAP31, ATP5PB, H1-10, MCM6, EIF3E, CCT6A, DYNC1LI1, PALM2AKAP2, ILK, CCT3, PSMC6, KRT18, RAI14, SNRPD2, LUC7L3, PHB1, U2AF2, RANBP1, GANAB, EPHB2, COG6, H1-0, PRKDC, IPO5, PAICS, FLNB, EIF3F, RPSA, LYN, HINT1, PRKCSH, SRRM2, RBM39, MYO1C, RANGAP1, IPO4, MAPK14, COPB2, PSMD2, TAB2, RPS16, TPM1, SF3B1, ITGB1, SYNPO, COX5A, PSMD7, KTN1, CDK7, ABL2, CCT5, SAMM50, CLTC, DDX5, YWHAB, RPN1, SLC3A2, CHCHD3, NUDT21, DDB1, RIPK2, ERH, PSMD11, EIF3G, RANBP2, DCTN3, GAK, EEF1D, RPS23, RPS4X, SRSF2, HNRNPU, SF3A1, HSPA8, EPRS1, RIPK1, VCP, COX4I1, ARGLU1, PPIB, CSE1L, CKAP4, PHGDH, CCT4, PCBP1, COG8, PRKAR2A, ATP5PO, PDGFRB, RTRAF, ECH1, SUB1, CAD, CDK16, PSMB5, HSPD1, DCTN1, DHX15, RUVBL2, CCT7, LIMA1, PSMA1, PSMD13, EPHX2, YWHAE, PSMA2, MAP3K20, ULK3, DDX46, ATP5MG, CLK1, MYH9, CDC42, BRAT1, PRPF6, MELK, PHF5A, MAP4, TNPO1, VIM, SMC2, CIAO1, HCFC1, SNRNP70, CLTA, ATP5PD, MAPKAPK3, EPHA2, WDR5, HSPH1, LMNB1, CSK, TNPO3, DHCR7, COX5B, MYL6, GEMIN4, CCT8, PUF60, CCT2, PSMC1, IPO9, ATP5F1B, FASN, DYNC1I2, PSMD4, LMNA, HSPA4, TAB1, EPHB4, MAP3K1, RAF1, RPS7, TUBA1C, JAK1, SEC22B, LMNB2, TPR, SPECC1L, EFTUD2, DNAJA1, SF3A2, NCAPD2, COG5, EIF3A, PSMD14, RPS25, GCN1, IPO7, ESYT1, CAPZA1, YES1, EIF3B, MAP4K4, MCM4, SMC4, COX6C, DGUOK, TUBB6, CDK19, TPI1, PPP2CB, MAP4K2, TCOF1, SF3A3, RAB7A, SF3B3, MLEC, CORO1C, PLEC, DLST, LGALS1, XPO5, ACTN4, RAB10, NPM1, SFPQ, XPO7, SLC25A3, VARS1, DLAT, TCP1, C19orf25, RRBP1, MYH10, NUCLEOLIN, HDAC6, PSMA5, RPL22, VDAC2, DCTN2, KPNB1, HADHB, EEF1G, SF3B2, RBM25, HSP90AB1, RPS19, FLNA, DEK, PDHA1, EXOC7, SRC, CDK8, VDAC1, HSPA5, PSMB6, RPS3, CAMKK2, PGRMC1, CFL1, CDK14, YWHAG, NONO, DHRS2, EEF1B2, SPTBN1, HACL2, MAP4K5, LMO7, FECH, ATP5F1A, PPP1R12A, IKBKG, RPL34, RPS14, SLC7A5, IMMT, RAN, RPL10A, UBL4A, COG7, PSMB4, SFN, PSMC2, ATP5F1D, MT-CO2, RPS18, PHB2, YWHAZ, RPS8, H4C1, PLIN3, PRDX1, HSP90AA1, ATP5F1C, RACK1, VAPB, ABL1, NUMA1, HSPA9, ADRM1, DCK, RPS3A, NQO2, NEXN, STOML2, ENO1, CLTB, IRAK1, HADHA, NUP93, SRSF6, EIF3I
Column: EMBJ-37-e99372-s004.xlsx-MS_data-Gene_names
Caption: promiscuous kinase inhibitor (Fauster et al, 2015; Najjar et al, 2015; Appendix Fig S1A; **Dataset EV1**)  Dataset EV1  Click here for additional data file

Genes (316): HINT1, NUCLEOLIN, GAK, CAMKK2, PSMD7, TPM1, JAK1, ARGLU1, ECH1, ATP2A2, PDHA1, WDR5, PPP1R12A, LUC7L3, ATP5F1D, GEMIN4, DHRS2, MCM4, H1-10, NUDT21, YWHAZ, DEK, LIMA1, HADHB, HNRNPU, MARCKSL1, PSMD1, EPHX2, HDAC6, PSMC2, PSMA2, RPL29, FASN, SUB1, KTN1, RAN, DLAT, VDAC1, YWHAE, NUP93, COX5B, MAPKAPK3, CFL1, MAP4K4, DDOST, ILK, RPS8, LMNB1, SPTBN1, CAPZA1, RTRAF, RAB10, VAPB, EIF3I, PSMA6, SMC4, TCOF1, CYB5R3, FLNC, PPIB, MYH10, SRSF6, MYL6, CLTC, PCBP1, HSP90AA1, SYNPO, PLIN3, ABL2, COG7, HCFC1, CCT3, HADHA, BAG2, PSMD4, RPS14, SF3B3, EPHB2, RPS19, PSMD14, ATP5PD, DCTN1, TYK2, PSMA1, TUBA1C, PSMB4, COG8, PSMC1, FECH, ECI2, FGF2, RBM39, ULK3, ATP5F1A, SPECC1L, RPS23, RPS25, RPS3A, CCT5, SF3A1, PSMD13, CORO1C, ITGB1, VARS1, ENO1, MAP4, SRC, HSPA1B, PHB2, IPO5, HSPA4, NQO2, NEXN, RANBP1, EEF1B2, HSPA9, MYO1C, H1-0, PSMB6, RPS7, COX5A, MT-CO2, CIAO1, VIM, TCP1, MYH9, RACK1, DLST, MCM6, TAB2, RPL22, SFPQ, PGRMC1, CCT6A, LMNB2, CCT7, ATP5PO, RPS18, SF3B1, NPM1, MAP2K5, IKBKG, FLNA, LMNA, H4C1, EFTUD2, PLEC, IMMT, PRPF19, CDC42, EIF3A, IPO9, EEF1G, BRAT1, EEF1D, DCK, RAB7A, RAI14, SRSF2, RPS5, IRAK1, HNRNPK, HSPH1, PHGDH, XPO5, DBN1, ATP5F1C, ESYT1, VDAC2, SEPTIN11, DYNC1LI1, CLTA, PAICS, DCTN3, GAPDH, COPB2, ATP5PB, SLC3A2, RPL34, SLC7A5, LMO7, PUF60, CAD, RAF1, PHB1, MAPK14, DNAJA1, RBM25, CKAP4, PDGFRB, CDK7, SF3A2, CLTB, CHCHD3, TPR, HSPD1, LYN, RPS2, MAP3K20, DCTN2, SF3A3, EPHA2, LGALS1, ATP5MG, RPSA, MAP3K1, ATP5F1B, PALM2AKAP2, SF3B2, DYNC1H1, GANAB, FLNB, MAP4K5, SMC2, RPS16, COG5, SLC25A3, RANGAP1, XPO7, NONO, SAMM50, SNRNP70, YWHAB, ACTN1, UBL4A, PSMC5, CDK19, EIF3L, CLK1, PRKDC, DDX46, SEPTIN9, STOML2, SPTAN1, HSPA5, CDK8, RPN1, PRDX1, CCT4, TNPO3, IPO4, HSP90AB1, ERH, COX4I1, RUVBL2, AHNAK, C19orf25, CSK, TPI1, EIF3F, ACTN4, RRBP1, KPNB1, HSPB1, RPS3, HACL2, EPRS1, XPO1, TNPO1, PSMA5, EPHB3, EXOC7, EPHB4, KRT18, DHX15, DDB1, CDK14, PRPF6, TAB1, PPP2CB, NCAPD2, BCAP31, CSE1L, PRKCSH, DHCR7, EIF3E, CDK16, SNRPD2, SFN, YES1, COX6C, SRRM2, GCN1, PSMD2, HSPA8, MAP4K2, DDX5, MELK, COG6, EIF3G, IPO7, RIPK2, MLEC, ABL1, CCT2, NUMA1, PHF5A, PSMC6, ADRM1, DGUOK, TUBB6, VCP, U2AF2, PSMD11, DYNC1I2, PSMB5, EIF3B, PKM, SEC22B, YWHAG, RIPK1, CCT8, RANBP2, PRKAR2A, RPL10A, RPS4X
Column: EMBJ-37-e99372-s004.xlsx-annotated_data-Gene_names
Caption: promiscuous kinase inhibitor (Fauster et al, 2015; Najjar et al, 2015; Appendix Fig S1A; **Dataset EV1**)  Dataset EV1  Click here for additional data file

Paper: PMC6120666
